Gene lists read by software from the paper's tables and supplementary files (Rummagene). Names were converted to human gene symbols, whatever the organism studied; row order is not kept.

Genes (6): ATG12 ATG3 ATG7 CTSL MAP1LC3A ZEB1
Column: 13046_2021_1957_MOESM4_ESM.docx-0-Primary_antibodies
Caption: a Leica SP5 confocal fluorescence microscope. The primary antibodies used are listed in Table **S4**  Additional file 4: Supplementary Table 4. Primary antibodies

Paper: PMC8088648
